Gene lists read by software from the paper's tables and supplementary files (Rummagene). Names were converted to human gene symbols, whatever the organism studied; row order is not kept.

Genes (5): NQO1, KEAP1, SLC7A11, GCLC, TBP
Column: v1.xml-Table_1-Target

Paper: PMC13602050
